Paper: PMC12308262
Source: Rummagene, which extracts columns of genes from supplementary tables. Genes are given as human symbols even where the study used another organism, and not in the table's order.

Column: OncolRes-33-65847.nxml-Table_3-DEGs
Genes (38): AOPEP ATF3 CDK1 CENPN CFI CHAF1B CKAP2L CXCL8 DLGAP5 ESCO2 H1-5 H2AC13 H2AC21 H2AC8 H2BC3 H3C14 H3C15 H3C2 H3C7 H3C8 H4C1 H4C4 IL1B MORC3 NUSAP1 PBK PCDHB7 PLEKHH2 PRR11 SHANK1 SKA3 SPC24 TGFB2 TK1 TTK TXNIP UBE2S ZNF280D

Column: OncolRes-33-65847.nxml-Table_4-DEGs
Genes (32): AK4 ARFGEF3 CA9 CCL28 CCN2 COL11A1 ENO2 GBE1 GBP1 GBP4 HERC6 HK2 IFI44L IFIH1 IFIT1 INSIG2 JAKMIP2 LOX NDRG1 NQO1 PDK1 PFKFB4 PLA2G4A PPFIA4 RAB27B SERPINB3 SERPINB4 TAF9B TLR3 TMEM45A VLDLR XAF1

Column: OncolRes-33-65847.nxml-Table_A2-Gene_symbol
Genes (32): CA9 COL11A1 CPOX EDN1 ENO2 EVI2A GBP1 GBP4 HERC6 HK2 IFI44L IFIH1 IFIT1 KCTD11 KLRC3 LIMCH1 LOX MAP2K6 NDRG1 NPPB NQO1 NRN1 PDK1 SERPINB3 SERPINB4 STC1 TCAF2 TLR3 TLR6 TMEM45A UPK1A VLDLR

Column: OncolRes-33-65847.nxml-Table_A3-Gene_symbol
Genes (27): ADAM12 ANXA1 BNIP3 CA9 CDON DUSP5 F3 FOSB GBP1 IFI30 IFIT2 IGFBP3 INHBB KCNJ2 KCNMA1 LOX MAP1LC3C MT1G NDRG1 PAG1 PTGER4 SPAG4 SPINT4 STC1 SULT1E1 TLR3 VEGFA

Column: OncolRes-33-65847.nxml-Table_A4-Gene_symbol
Genes (24): ACSM2A AMELX AOPEP ATF3 CHAC1 CXCL8 DEFB115 DUSP5 FOS FOSB H2AC13 H2AC21 H2BC14 H2BC3 H3C8 HES1 KCNJ6 LDLR PSG1 SLC7A11 SMPDL3A SPANXC TSPAN2 ZPLD1

Column: OncolRes-33-65847.nxml-Table_A5-Gene_symbol
Genes (27): BNIP3 CA9 CFAP96 CITED2 CMPK2 COXFA4L3 CXCL10 CXCL11 ENO2 GBP4 GBP5 IDO1 IFIT1 IFIT2 IFIT3 IL1B LOX MMP12 MMP13 MMP3 MNMIP1 PDK1 PTPRB RTL1 SOD2 TNFSF10 VCAM1
